Paper: PMC3489510
Gene lists read by software from the paper's tables and supplementary files (Rummagene). Names were converted to human gene symbols, whatever the organism studied; row order is not kept.

Column: 1471-2105-13-170-S3.xls-k19-Name
Caption: (Additional file 1) and 0.27% in Oases multi-k (Additional file 2), and Additional file **3**  Additional file 3This spreadsheet contains the list of annotated KOIs missing in the clustered assembly obtained by CD-HIT-EST with 1.0 sequence identity, but present in the corresponding single k-mer assemblies (provided as separate tabs)  Click here for file
Genes (17): ASB8, ATP12A, ATP2A1, BAK1, BCL3, CASK, CDK20, CHD5, DAPK1, DGUOK, DIAPH1, KPNA1, MELK, MLKL, MTHFD2, NEDD4L, NR1H4

Column: 1471-2105-13-170-S3.xls-k21-Name
Genes (5): ABCB4, DAPK1, HIRA, MELK, RIBC2

Column: 1471-2105-13-170-S3.xls-k33-Name
Genes (5): ABCC12, ATP2A1, MINK1, RAB11A, UCHL1

Column: 1471-2105-13-170-S4.xls-k23-Name
Caption: 0.27% in Oases multi-k (Additional file 2), and Additional file 3 and Additional file **4**  Additional file 4This spreadsheet contains the list of annotated KOIs missing in the clustered assembly obtained by Oases multi-k option, but present in the corresponding single k-mer assemblies (provided as separate tabs)  Click here for file
Genes (5): COX6A1, CRY2, DDX50, HACE1, RAB5A

Column: 1471-2105-13-170-S4.xls-k33-Name
Genes (4): ABCC12, COX6A1, INSR, MINK1

Column: 1471-2105-13-170-S4.xls-k37-Name
Genes (8): ABCC12, APLF, COX6A1, EEF1G, INSR, ITK, MIF, SETMAR

Column: 1471-2105-13-170-S4.xls-k51-Name
Genes (19): ABCA7, ARL8A, CACNA1G, CNDP2, DAPK1, DDHD1, DHX9, EEF1G, FLNA, GNPAT, INSR, MIF, MTHFD2, PDSS1, PGM2L1, RNASEH2A, SETMAR, TFDP1, ZNRF4

Column: 1471-2105-13-170-S4.xls-k53-Name
Genes (19): ABCA7, ARL8A, CACNA1G, CLK1, CNDP2, DAPK1, DDHD1, DHX9, EEF1G, FLNA, GNPAT, INSR, MIF, MTHFD2, PDSS1, PGM2L1, SETMAR, TFDP1, ZNRF4
